Paper: PMC4815072
Source: Rummagene, which extracts columns of genes from supplementary tables. Genes are given as human symbols even where the study used another organism, and not in the table's order.

Column: 12864_2016_2592_MOESM1_ESM.xlsx-4TM_Dataset-Gene_symbol
Genes (489): CHRNA3 SEC22A TRPC4 ORAI2 SFT2D3 TMEM14C HSD17B2 CACNG1 ARL6IP5 CD63 PLP2 CD81 GJB2 TMEM237 SLCO5A1 TMEM60 GABRR1 SLC1A6 ATP10D SLC36A1 TMEM135 MACO1 HACL2 GABRE TMEM217 GJD4 TMEM221 PRPH2 ITPR1 ZDHHC12 GJA9 ZDHHC11 SLC8A1 GABRP PLP1 TSPAN19 SVOPL ORAI3 SLC9B1 TAOK2 ADGRA1 GABRD KCNH6 AQP1 MS4A5 ZDHHC9 CLDN19 ZDHHC14 CLDN12 TMEM253 CNGA2 ZDHHC19 CYP39A1 SSPN BFAR CALHM5 TMEM220 EI24 MS4A12 ZDHHC7 EMP1 PRAF2 CLDN8 ZDHHC8 ADTRP CD37 TMEM171 TSPAN18 SLC25A18 SCAMP1 CMTM1 ZDHHC11B MS4A2 DGAT1 NKG7 CNIH2 TM4SF20 MS4A3 CACNG6 GABRA2 TM4SF1 TMEM216 BCAP29 LEPROT CMTM2 BACE2 ZDHHC15 SCAP SLC30A10 CHRNA9 KCNK16 TMEM114 PGAP2 DAGLB GPR161 GJB4 ZACN TMEM176B SCAMP2 TMEM179B LAPTM4B SCAMP3 CYBA SFT2D2 AQP12B PHTF2 ZDHHC2 TSPAN32 CHRNA10 GABRR3 PCNX4 GJB7 LDAF1 MFSD8 TMEM140 TM4SF5 ZDHHC22 TP53I11 KCNN4 STARD3 MS4A6A QRFPR CHRNA7 TSPAN6 TMEM182 GJD2 UNC93B1 MCTP1 ENTREP2 GGCX GJD3 TSPAN3 SLC15A4 MARVELD1 GRAMD4 CD82 HRH3 MCHR1 ALG6 AGPAT1 SYNGR2 GJA10 GPM6A KCNH4 CMTM7 TMEM116 CACNG5 GABRA4 CHRNB1 SLC47A2 GJA3 ATP8B2 TSPAN16 SEC22C OCLN TMEM255B TSPAN5 CACNG2 CLDN5 HVCN1 TMEM72 TMEM14B SLC43A1 IFI27 SFT2D1 CKLF-CMTM1 MS4A7 GABRG1 PTH1R TIMMDC1 GABRG2 HTR3E TMEM138 TVP23B TMEM161B ORAI1 SLC26A5 ROM1 TMEM54 KRTCAP3 MS4A15 GJC2 TPRA1 ZFTRAF1 TMEM26 CALHM4 RTN3 GJA4 CLDN24 CLDN18 CHRNA6 SSR3 SYNGR1 HTR3C SLC25A26 GOLT1B CMTM3 CLDN4 SYPL2 ZDHHC21 KCNF1 CLDN14 MOGAT2 TMBIM4 RTN4 SEC61A2 TMEM37 CLDN15 TM4SF18 TLCD3B CNIH3 SLC48A1 LHFPL2 RETREG2 SLC9A5 GSG1L PIGG MAL KCNH5 CLDN20 SLC38A12 GABRG3 SCD ZDHHC20 CLDN22 GPM6B EMP3 TSPAN1 STING1 TMEM42 S1PR5 TSPAN13 GABRA6 TMEM212 MARVELD2 TVP23C SLC47A1 HTR3B GOLT1A CLDN6 MS4A1 STARD3NL GJA1 CD9 TSPAN14 TPTE LRRC8B VKORC1L1 CMTM5 ST7 PMP22 SURF4 CNTD1 TMEM266 CNGA3 ABCD1 RETREG3 CLDN10 SCD5 MBOAT7 ZDHHC24 CYBRD1 GLRA1 ABCB5 KCNH2 CHRNA1 COQ2 UBIAD1 GABRR2 CMTM4 TMEM255A HTR3D CACFD1 TMEM50A PANX2 GJC1 SLC2A11 TSPAN15 CACNG4 ZDHHC16 TMEM179 CLDN9 CHRNA4 MT-ND6 LHFPL5 CLDN7 STEAP2 GJB6 CHRNA5 CLDN16 PANX1 CLRN2 SLC39A13 GRIN3B CMTM6 ABCB8 TMEM208 TMEM229B SLC50A1 LHFPL1 GRID1 ACER3 CHRNB4 SLC30A6 ATP1A4 LIM2 UPK1B RNF103 TMEM125 GJA8 TMEM205 ARV1 SH3TC1 CMTM8 HACD4 GABRB2 SLC8A3 ZDHHC5 CHRND KCNK17 SPPL2B LHFPL6 TMEM69 SLC25A17 GLRB TSPAN4 CLDND2 SLC14A1 SCAMP4 FA2H LHFPL3 UPK1A GLRA3 GJA5 AQP12A GJE1 LCLAT1 CLDN1 ERG28 TMEM50B GDPD5 TM4SF19 GJB1 ENTREP3 TSPAN11 LRRC8E MARVELD3 STEAP4 MS4A8 SAMD8 MS4A13 LEPROTL1 GRIN2A TMEM41B CYB561 AGTRAP OR6C1 GABRA1 GABRB1 ZDHHC3 HRH4 TSPAN10 CACNG3 CALHM3 RETREG1 RER1 TSPAN9 YIF1A SYPL1 CERS4 CERS5 SYS1 TMEM203 SEL1L3 TMEM202 TMEM47 INSIG2 CLDN11 MS4A4A TSPAN33 GABRB3 CHRNA2 TLCD1 TMEM259 TMEM178A CHRNG GLRA2 GJB5 FADS2 SYVN1 ZDHHC18 SYNGR3 CLDN3 SYP SYNGR4 GABRQ SLC25A22 KRTCAP2 CLRN3 ATP6V0C SLC35A3 GJB3 OR4C3 TMEM176A TMEM128 CD53 CACNG8 MS4A14 SLC17A4 TSPAN12 HACD2 PERP GJC3 CLRN1 RTN2 TM4SF4 SLC9D1 CHRNE CLDND1 NKAIN2 TVP23A DHCR24 MAL2 SLC25A34 CHRNB3 TSPAN8 MPDU1 CYP2D7 ABCD3 PLLP CALHM2 CHRNB2 TMEM107 ZDHHC1 STEAP3 TSPAN17 SPAG9 ATRNL1 MCTP2 MS4A10 CLDN25 CLDN17 CKLF CLDN23 GABRA3 PKD2L2 MS4A18 ARL6IP1 GABRA5 YIPF2 ADORA1 ATP6V0B LAPTM4A GPHRA ANO1 HTR3A HTR2C TMEM192 TMEM109 ZFYVE27 VANGL1 GSG1 RTN1 ANO8 CD151 UGCG TSPAN2 LRRC8A TMEM225 GRIK2 TMBIM1 TSPAN31 TMEM43 CYP2U1 KIDINS220 PLPPR4 SYNPR SC5D CLN3 TSPAN7 ZDHHC6 STEAP1B TMEM97 GNRHR TMEM17 CLDN2 CACNG7 VANGL2 EMP2
